Paper: PMC9863936
Source: Rummagene, which extracts columns of genes from supplementary tables. Genes are given as human symbols even where the study used another organism, and not in the table's order.

Column: toxics-11-00080.nxml--Group
Caption: deviation (SD) of the EFs of pPAHs, aPAHs, oPAHs, and nPAHs are listed in **Table 1**  Summary of the EFpPAH, EFaPAH, EFoPAH, and EFnPAH for the seven fuel–stove combustions (mean ± standard deviation)pPAHG1G2G3G4G5G6G7
Genes (6): BAG6 C6orf47 CLIC1 GPANK1 MSH5 PRB3
